Paper: PMC13785139
Source: Rummagene, which extracts columns of genes from supplementary tables. Genes are given as human symbols even where the study used another organism, and not in the table's order.

Column: v1.xml-Table_1-E3_ubiquitin_ligase
Genes (19): TRIM21, TRIM25, STUB1, MARCHF6, VHL, TRIM35, CUL4B, TRAF6, TRIM59, TNFAIP3, ITCH, FBXW7, TRIM65, SYVN1, WWP2, TRIM27, TRIM32, MDM2, FBXL5

Column: v1.xml-Table_3-TRIMs
Genes (9): TRIM65, TRIM59, TRIM8, TRIM27, TRIM21, TRIM35, TRIM72, TRIM25, TRIM32
